Paper: PMC4363698
Gene lists read by software from the paper's tables and supplementary files (Rummagene). Names were converted to human gene symbols, whatever the organism studied; row order is not kept.

Column: pone.0119379.s001.docx-0-Unnamed_0
Caption: CCNB1, CCND1, CCNE2, CDK2, Bax-a, bcl-2, p16, p21, p27, and Mxi1 (Bionics, Seoul, Korea) (**S1 Table**)  Primer sequences for quantitative RT-PCR reaction.(DOCX)  Click here for additional data file
Genes (14): B2M, CCNA2, CCNB1, CCND1, CCNE1, DNMT1, ENO1, HAT1, HOXD11, HOXD9, KAT7, MXI1, PIM1, TOP2B
